Gene lists read by software from the paper's tables and supplementary files (Rummagene). Names were converted to human gene symbols, whatever the organism studied; row order is not kept.

Genes (7): SCAP PRKD1 OSBP PLEKHA8 PLEKHA3 ATP2C1 CERT1
Column: nihms-1681867.nxml--Protein
Caption: involved in secretory cargo sorting and trafficking at the TGN has been quickly growing (**Table 1**)  Golgi proteins and their interacting lipids in secretory cargo sorting and traffickingOSBPCERTFAPP1FAPP2SCAPPKDSPCA1

Paper: PMC8048779
